Paper: PMC10954213
Gene lists read by software from the paper's tables and supplementary files (Rummagene). Names were converted to human gene symbols, whatever the organism studied; row order is not kept.

Column: sciadv.adl0368.nxml-Table_2-Target_gene
Genes (5): JAK2, SGK1, STAT3, STAT5A, STAT5B
